Paper: PMC10183139
Gene lists read by software from the paper's tables and supplementary files (Rummagene). Names were converted to human gene symbols, whatever the organism studied; row order is not kept.

Column: 13148_2023_1503_MOESM1_ESM.docx-0-Unnamed_6
Caption: on the mural GC clock (GCmAge) was moderately correlated with chronological age (r = 0.5**1**)  Additional file 1. Supplemental Figure 1. Scatterplots depicting the association between chronological age and predicted epigenetic age of the granulosa cells according to the Horvath Pan-tissue, Grim Age, and Granulosa Cell clocks. Supplemental Figure 2. QQ plots of EWAS results from the analysis of NO2 (A) and supplemental folate (B), where models were adjusted for age and for three surrogate variables. Supplemental Figure 3. Volcano Plots of EWAS results from the analysis of NO2 (A) and supplemental folate (B), where models were adjusted for age and for three surrogate variables; CpGs that yielded FDR q-values < 0.1 are highlighted with red outlines. Supplemental Table 1. Differentially methylated CpGs associated with high versus low NO2 exposure that yielded FDR q-values < 0.10. Supplemental Table 2. Differentially methylated CpGs associated with high versus low supplemental folate intake that yielded FDR q-values < 0.10
Genes (6): CASP8AP2, ENTREP1, HDAC11, SMARCD3, SPINK7, STARD13

Column: 13148_2023_1503_MOESM1_ESM.docx-1-Unnamed_6
Genes (9): CA5A, CBX1, CWH43, DNAH3, EIF2AK4, KCNN3, NSD1, SLCO2B1, ZPBP2
